Gene lists read by software from the paper's tables and supplementary files (Rummagene). Names were converted to human gene symbols, whatever the organism studied; row order is not kept.

Genes (21): GJB1, HOXD10, GNB4, ATL3, HARS1, BSCL2, DCTN1, HSPB3, DNMT1, ATL1, DYNC1H1, HSPB8, DNM2, EGR2, KARS1, IFRD1, INF2, HSPB1, GDAP1, DHTKD1, AARS1
Column: oncotarget-07-27655.nxml--Gene
Caption: Targeted NGS was performed in the remaining **1**  Target genes included in the panelKIF1BKIF5ALITAFLRSAM1MARSMFN2MPZNAGLUNEFLPDK3PMP22RAB7SCN11ASEPT9SLC5A7SOX10SPTLC1SPTLC2TFGTRPV4VCPYARS

Genes (20): TRPV4, MPZ, SLC5A7, SEPTIN9, LITAF, SCN11A, SPTLC2, NEFL, SOX10, MFN2, SPTLC1, NAGLU, PDK3, VCP, YARS1, KIF1B, LRSAM1, PMP22, TFG, KIF5A
Column: oncotarget-07-27655.nxml--Gene_1
Caption: Targeted NGS was performed in the remaining **1**  Target genes included in the panelKIF1BKIF5ALITAFLRSAM1MARSMFN2MPZNAGLUNEFLPDK3PMP22RAB7SCN11ASEPT9SLC5A7SOX10SPTLC1SPTLC2TFGTRPV4VCPYARS

Paper: PMC5053678
